Source: Rummagene, which extracts columns of genes from supplementary tables. Genes are given as human symbols even where the study used another organism, and not in the table's order.

Genes (268): ABL1, ABL2, ABR, ABT1, ACOD1, ACOX3, ADAM17, ADIPOR2, AIG1, ALKBH5, ALS2, ANAPC2, AP4E1, APC, ARG2, ARHGAP8, ASS1, ATG16L1, ATP2B1, ATP6V0B, ATP6V0C, ATP6V1B2, ATXN7, AVPR1A, B3GNT5, BAX, BCAR1, BCL2L1, BDNF, BRPF3, BTRC, CACNA1F, CACTIN, CALM1, CARD10, CASP8, CAT, CCK, CCL2, CCL21, CD86, CDH23, CDK5R1, CGNL1, CHAC1, CHMP1A, CITED1, COX5A, CSNK1G1, CXCL12, CXCR3, CYFIP2, CYP4F11, DCAF6, DHFR, DKKL1, DNAJB12, DSTYK, EDEM2, ELOVL1, EML2, FANCI, FAS, FBP2, FBXW7, FIBP, FIG4, FOXP1, FRZB, FSCN2, FZD4, FZR1, GAB2, GALR2, GATA1, GATA3, GBA1, GBF1, GBX2, GDF10, GHRL, GLI2, GLI3, GLP2R, GLRA1, GLRB, GSTO1, H1-10, H3C12, HACD3, HADH, HAVCR2, HCLS1, HDAC1, HECW2, HES5, HIC1, HLA-DQB1, HLA-G, HMCN1, HMGA2, HMOX1, HSPB1, IBTK, IFI16, IFNL3, IGFBP2, IL3, ILK, INSM1, IPO5, IRF3, ITCH, JAK1, JAM3, JARID2, KCND3, KCNN4, KIF2B, LAMP1, LCN2, LCP1, LMNA, LRP6, LRRC4C, LRSAM1, MAGT1, MANBA, MAP3K13, MAPK3, MBD3L5, MCU, MECP2, MED1, MET, MEX3D, MIF, MMP9, MRTFA, MT-ND4L, MTNR1B, MYB, MYDGF, NBN, NDRG2, NFKBIL1, NINJ1, NKX2-1, NOS2, NOTCH2, NOTCH4, NPLOC4, NPM1, NR1H4, NTN1, NUP62, OGFOD1, OGN, OPRK1, OR2V1, OR4P4, OR5D16, OXT, PAN2, PCCB, PCM1, PELI1, PFN2, PGLYRP4, PHGDH, PIH1D1, PKDCC, PLA2G6, PMAIP1, POR, PRAMEF25, PRKCD, PRKCG, PRKD2, PRKN, PSMA4, PSMB9, PSMD4, PTH, PTN, PTP4A1, PTPN11, PTPN23, PTPRJ, RAB11FIP4, RAB14, RAB17, RAD21, RAD54L, REG1A, RGN, RHOU, RIPOR2, RMDN3, ROR1, RPL15, RPS6KA5, RTN4, RTN4R, RUNX3, S100A9, SBDS, SCARF1, SCN1B, SELENOS, SEMA4A, SEMA6A, SENP1, SERPINB3, SFRP1, SGK1, SH3GLB1, SIRT3, SLC39A8, SMARCA2, SMO, SNX5, SOX17, SOX4, SOX9, SP5, SPDEF, SRD5A1, ST3GAL2, STARD9, STH, STK39, STMN1, STXBP2, SYT12, TACR3, TACSTD2, TAF1, TAS2R14, TBC1D14, TCHP, TCTN1, TECRL, TFDP2, TG, TGFB2, THBD, THOC7, TLE1, TNFSF4, TNKS, TNPO3, TP53, TPSG1, TRIB3, TSG101, TUBD1, UCP2, VGLL2, VPS13C, WASL, WDR11, WNT5B, WNT9A, WT1, XBP1, ZNF106, ZNF207
Column: bt-30-1-98-supple2.xlsx-GO_BP-Unnamed_487

Genes (270): ABL1, ACOX1, ACR, ACTB, ADAM2, AJUBA, AKAP1, AKR1D1, ALK, ANAPC2, ANKRD27, ANPEP, ARHGAP4, ASS1, ATP5IF1, ATP6V0C, ATP6V1C1, AVPR1A, BAK1, BAMBI, BAP1, BEX3, BIN1, BMP4, BNIP2, BRCA1, BRIP1, BTBD18, BTG2, CACNA1S, CACYBP, CALCR, CASP9, CBL, CCL5, CCN3, CCNQ, CD177, CD247, CD40, CEACAM1, CEP72, CHFR, CHIA, CLDN1, CLEC12B, CNOT7, CNTLN, CPEB1, CXCR5, CYRIB, DCHS1, DGKI, DKK4, DSCAML1, EEF2K, ELMO2, ELOVL1, EXD2, FAR1, FBXL12, FGF21, FRG1, FZD3, GAL, GATA2, GATA4, GLI3, GLRA2, GLTP, GLUL, GNA11, GPER1, GPR15, GRHL1, GSKIP, GUCA1A, H3C10, HACE1, HDAC2, HDLBP, HIF1A, HLA-E, HLX, HRAS, HSP90AB1, HTT, IFIT1, IFNL1, IGL, IL1B, IL27, IL4, ING2, IRF4, JAK2, KCNE1, KCNQ1, KCNV1, KDSR, KITLG, KRT1, LBP, LDLR, LEF1, LEP, LHX6, LRP5, LRRC4C, MAFA, MAP1A, MAP3K4, MAP3K7, MAP4K3, MAP4K4, MAPK10, MAPK11, MEFV, MEGF11, MFHAS1, MIEN1, MITF, MLH1, MMP19, MSN, MT-ND5, MTHFD1, MYF5, MYH10, NDUFA2, NFKBIZ, NINJ2, NLE1, NME5, NONO, NOS3, NOTCH3, NPAS4, NR1H2, NR4A3, NTRK3, NUMBL, NUPR2, ONECUT1, OPA1, OPRM1, OR2T1, OR4C15, OR52P1, OR5W2, OXSR1, OXTR, PABPC1L, PAG1, PAIP2B, PAX2, PDX1, PECAM1, PICK1, PIK3R1, PLCB2, PLEKHF1, PML, POLR3B, PPAT, PRAM1, PRDX5, PRKAG2, PRKD1, PRKDC, PSMA5, PSMB10, PSMD5, PSMD9, PTBP1, PTCH1, PTGIS, PTK2, PTN, PTPRC, PTPRS, PYCR1, RAB11A, RAB11B, RAB1A, RABGAP1, RAF1, RASGRP3, RDH11, RELA, RFPL1, RHOQ, RICTOR, RNF8, RNFT1, ROR2, RPL17, RPL23, RPL36, S100A8, SALL3, SCG2, SCN1B, SCN2A, SDCBP, SEC24D, SELENOK, SELENOS, SFRP2, SH3GL2, SH3GL3, SHROOM3, SHTN1, SIRT1, SLAMF7, SLC25A11, SLC25A12, SLC39A13, SLC39A8, SLC52A1, SLC5A6, SLX4, SMARCC1, SNAPIN, SNX25, SOHLH2, SOX10, SPACA5B, SQSTM1, ST3GAL4, STAP1, STEAP3, STMND1, STRADB, STXBP3, SUCLG2, SYT7, TAF7, TBX2, TCF7L2, TCL1A, TENM2, TFIP11, TGFB1, TGFB3, THBS1, TLE2, TLR2, TMEM38B, TNFSF8, TP53BP2, TREM2, TRIM25, TRPC4AP, TSHB, TUBE1, TXNDC17, UBE2I, UBR5, UQCC1, USP30, USP50, WASHC5, WDR35, WNT3A, WNT9B, YY1, ZNF335, ZNF385A, ZPR1
Column: bt-30-1-98-supple2.xlsx-GO_BP-Unnamed_488

Genes (257): ABCA12, ACP6, ADGRB3, ADGRF1, AJUBA, ALMS1, AMDHD2, AMIGO1, APC, APOA1, ARHGAP40, ARHGDIA, ARL3, ASCL1, ASH1L, ATG5, ATOH1, ATP2B1, ATP5F1A, ATP5MF, ATP6V1E1, AXIN1, BACE2, BAG6, BAX, BBC3, BCL6, BCL9, BECN1, BET1L, BLOC1S1, BOLL, BRCA2, BTG1, C1GALT1C1, CACNA2D1, CALM1, CAMK2N1, CAND1, CCAR2, CCDC8, CCL19, CCL3, CCNB1, CCNE1, CD14, CD34, CD47, CD9, CDC20, CERS2, CHMP1A, CHRD, CUL4B, CXCR5, DCLK1, DCLRE1C, DKK3, DMAP1, DMRTC2, DNAJB9, DNAJC30, DOCK8, ERAP1, ETNPPL, EXOC1, FBXO31, FBXO4, FEZF1, FUS, FYN, GATA3, GATAD2B, GBP1, GGT1, GJA5, GLRA1, GMCL1, GML, GNA12, GORASP1, GPSM3, GUCA1B, GUSB, H3C2, HEXA, HFE, HLA-F, HMGB1, HTRA2, HVCN1, IFIT5, IGLL1, IL1RN, IL5, INCA1, INS, IP6K2, IPMK, IRF5, IRF6, ITM2A, JAK3, KCNK17, KCNQ2, KDM2B, KIDINS220, KL, KLHL1, KLHL42, KLK14, LCN2, LDB2, LEP, LMAN1, LONP2, LOXL2, LPA, LTF, MAP2K6, MAPKAPK2, MCOLN3, MEN1, MET, MID1, MME, MPC2, MSX1, MT-ND6, MT1HL1, MT3, MTHFR, MTOR, MYF6, MYO1C, NAAA, NAT10, NAV3, NCKAP1L, NCOA1, NKX1-2, NKX6-1, NLGN3, NOCT, NPPA, NPPB, NPPC, NPTN, NR0B2, NR2E1, NR4A2, NR5A1, NRP1, NTSR1, OR51G2, OR8H2, OSM, P2RX1, PANX1, PAX6, PCDHB16, PCNA, PCSK4, PDGFA, PDGFC, PDLIM7, PHLDA2, PIP4K2A, PLCB3, PLOD3, POLR3E, POMK, PPP1R15A, PPP1R15B, PRELID1, PRKAR1A, PRKCQ, PRMT2, PRMT6, PSMA6, PSMC1, PSMD10, PSMD7, PTEN, PTH, PTPN2, PTX3, QRSL1, RAB29, RAB3GAP2, RAC2, RAG2, RAP1GAP, REN, RHOA, RNF103, RNF43, ROPN1L, RPL18, RWDD3, S100A9, SCAI, SCIN, SCN2B, SCX, SELE, SEMA3B, SENP1, SERPINE2, SH3GLB1, SHC1, SIPA1L2, SLC6A3, SMDT1, SNAP91, SOD2, SOX11, SPDL1, SSB, ST3GAL4, STIMATE, STRADA, SUCLG1, SYT3, TAL1, TARBP2, TARDBP, TBXA2R, TGFBR1, THY1, TICRR, TLE3, TMEM100, TMEM107, TMEM50A, TP73, TSEN2, TSPO, TTLL1, UBE2K, UBE2L3, UCHL5, UFD1, UGT1A8, USP44, VAMP1, VEGFC, VPS28, WDR1, XCR1, YBX3, YPEL5, ZBTB14, ZC3H12A, ZIC1, ZP4, ZSCAN2
Column: bt-30-1-98-supple2.xlsx-GO_BP-Unnamed_489

Genes (259): ACKR3, ADGRA2, ADIPOQ, AHRR, ALOX12B, AMACR, AMFR, ANAPC5, ANXA5, APOC2, AR, ARF1, ARHGAP20, ARHGAP44, ARL1, ASAP1, ATG5, ATP2B4, ATP5F1D, ATP6V0E1, ATP6V1C1, AVP, AVPR1B, BAK1, BAMBI, BANP, BAX, BRD4, BSX, BUB1, C15orf62, CACNB1, CAPN3, CASQ2, CBL, CC2D2A, CCDC88B, CCL21, CCL5, CCNT1, CD22, CD34, CD79A, CGN, CHMP1B, CITED1, CLDN18, CLEC4E, CNOT7, COMMD9, CYB5R4, CYSTM1, DENR, DKK2, DKKL1, DTNBP1, DYRK2, EHD2, ENTPD5, EPB41L5, FBXL2, FCHSD1, FOXA1, FSHB, FZD4, G6PC1, G6PD, GALNT1, GCG, GLRA2, GLRB, GLS2, GMCL2, GNA15, GNAI2, GNPAT, GNPNAT1, GORASP1, GPC3, GPRC5D, GPS2, GUCA2A, H4C1, HACD3, HDAC8, HES5, HEXB, HEYL, HGS, HLA-E, HLA-G, HPS4, HRG, HTR2A, HYAL2, ICMT, IFI6, IKBKB, IKBKG, IL2, IL22RA1, IL6, INAVA, INSIG1, IRF7, ITGA8, JARID2, KCNF1, KCNQ3, KDM5A, KLF4, LEPR, LHX1, LIMD1, LLPH, LPAR2, LPL, LRP1, LRP12, LRP6, LTK, MAP2K1, MAP4K2, MAPK1, MAPKAPK2, MAPKAPK5, MCOLN3, MDM2, MIF, MKI67, MMP8, MMP9, MNAT1, MSX2, MT-CYB, MTIF2, MTRR, MUC21, MUL1, MYH13, MYOC, NCK2, NECTIN2, NEK2, NEUROD1, NIPBL, NKX2-8, NOLC1, NOTCH1, NOX1, NPR1, NPR2, NR4A2, NR4A3, NRAS, NTRK3, NUMB, NUSAP1, OR4A5, OR51E2, OR8H3, OXTR, P2RX3, PABPN1, PAN3, PARVA, PBK, PCK1, PCSK6, PCSK7, PDGFB, PDGFD, PDPK1, PDZD7, PELI1, PIK3CG, PLA2G7, PLCG1, PLD1, POLA2, PPP1R11, PRDM16, PRKCA, PRKCZ, PRL, PRMT1, PROK1, PRPF6, PSMA7, PTGIR, PTGS1, PTPRA, RAN, RESF1, REST, RIMBP3B, RIN2, ROCK2, ROPN1, RPL18A, RPS6KB1, RSPH1, SAFB, SAPCD2, SAR1B, SAV1, SCN3A, SEMA3F, SEMA4G, SERPINF1, SGCD, SHH, SHMT1, SHROOM4, SKOR1, SLAMF1, SLC44A2, SLC46A2, SLC6A4, SNAI1, SNX12, SOX9, SPATA9, SPINT1, SPIRE2, ST8SIA1, STEAP2, SUCLA2, SV2A, SYNGAP1, TCP1, TFF2, TGFBR2, THRSP, TIAM1, TIFA, TINAGL1, TLE4, TLR4, TMOD1, TMPRSS3, TPM1, TREM2, TSPAN10, TTR, TUBA1A, UBE2R2, UBE3A, UGT1A7, USP35, USP7, VAMP2, VGF, VRTN, WAC, WFDC1, ZBTB38, ZFP36L1, ZIC3
Column: bt-30-1-98-supple2.xlsx-GO_BP-Unnamed_490

Genes (266): ABLIM2, ACSS1, ACVR1, AGRN, ALOX15, AMH, ANAPC4, ANAPC7, ANKRD1, ANKRD49, APEX1, APOC3, ARMC8, ATG5, ATP4B, ATP6V1E1, BECN1, BLOC1S6, BMPR1A, BPIFB1, BUB1B, BYSL, C1QA, C5AR2, CABP1, CACNA1C, CACNB2, CACTIN, CADPS2, CALM2, CAPZA1, CASR, CATSPERZ, CAV1, CBLN1, CBS, CCL25, CCNF, CCT6A, CD38, CD79B, CDK5RAP2, CEACAM1, CIDEB, CLDN5, CORO1C, CRIPTO, CRTAM, CUL4A, CX3CL1, CXCL6, CXCR3, CYB5R1, DACT1, DEFB114, DNAJA1, DROSHA, DYRK3, EGLN1, EZR, FANCL, FBXW8, FIP1L1, FOXA2, FRMPD3, FZD2, FZD8, G6PD, GALNT2, GALR2, GATM, GCKR, GDI1, GLA, GLRB, GLRX5, GLUL, GNAI1, GNAI3, GNPTG, GNRH1, GRB7, GSPT2, GTF2H5, GUCA2B, H4C4, HES3, HFE, HIP1, HLA-F, HTR2C, IL1B, IL3, IL6R, IMMP2L, INKA1, INSR, INVS, ISG20, ITGA2, JUN, KCNG1, KCNH7, KCNIP4, KCNS1, KIRREL2, KLHL8, KSR1, LAG3, LARP6, LAT, LEP, LETM1, LIMK1, LMNA, LPIN3, LRP2, LRP5, LY6H, MACROH2A2, MAP2K2, MAP3K9, MAPK3, MGAT3, MLH1, MMP9, MNAT1, MORC3, MST1, MT1HL1, MTA3, MTHFD1, MTHFR, MTRR, MYC, MYOD1, MZT1, NEIL3, NEURL1, NEURL1B, NEUROD1, NF1, NIPBL, NKD1, NLGN3, NLGN4X, NLRC4, NOTCH2, NPC1, NR1D1, NR4A2, NR5A2, NRCAM, NREP, NUCKS1, OGDH, ONECUT3, OR2J2, OR4A16, OR4P4, OR5T3, OTULIN, P2RX4, P2RX7, PACSIN1, PBX1, PCGF2, PCID2, PCK2, PCNT, PCYOX1L, PDC, PDGFB, PDGFRA, PF4, PINX1, PITPNC1, PIWIL3, PKD1, PLA2G2E, PLCG2, PPP1R9A, PPP3CA, PPT1, PRDM14, PREX1, PRKCQ, PRKG1, PRPF40B, PSMB1, PSMC2, PSMC3IP, PSMD11, PSMD8, PTGS2, PTPRB, PTPRC, PTPRD, RAB11B, RAD9A, RANGAP1, RARA, RASAL1, RASL10B, REEP2, RGS10, RHOT2, RIPOR1, RMP64, RNF125, ROBO1, RPL19, RREB1, RRM2B, RTL10, S1PR2, SCN4A, SEC16A, SEC62, SEMA6A, SEMA6D, SERPINH1, SFRP4, SH2B1, SHH, SHOX2, SHTN1, SLBP, SLC11A1, SLC24A1, SLC30A5, SMOC2, SOCS7, SOD1, SOX11, SOX13, SPATA16, SPTBN4, SRC, ST3GAL3, STAT5B, STX18, SYAP1, TAOK1, TBC1D23, TESK1, TFDP3, TGFB2, TLR2, TNFSF4, TPR, TRAM1, TRH, TRIB3, TRIM25, TRIM5, TRIM62, TRPV4, UCP1, VAMP7, WFDC1, WIPF3, WNT3A, WSB2, XRCC6, ZFP36L2
Column: bt-30-1-98-supple2.xlsx-GO_BP-Unnamed_491

Genes (268): ABL1, ACACA, AGO2, AIFM1, AKIRIN1, ALOX15, ANGPT1, ARHGAP21, ARHGEF7, ATP2B4, ATXN3, AVPR2, AXL, B4GALT6, BACE1, BAG4, BAIAP2L1, BANP, BBC3, BMERB1, BMP2, BMPR1B, BMX, CAAP1, CAB39, CACNB3, CALM2, CASP8, CAV3, CCDC62, CCN3, CCT3, CD14, CD180, CD36, CD4, CD40LG, CDON, CHST11, CLCF1, CLEC1B, CNOT6L, CREB3L2, CX3CL1, DACT1, DDA1, DPM2, DYSF, EBF3, EID1, ETFBKMT, FBXW7, FBXW8, FOSL1, FOXJ2, GAS6, GATA4, GBA1, GFRA4, GH1, GHDC, GLRX, GLS2, GNA11, GNAI2, GNG5, GNRH2, GRXCR1, H4C6, HCFC2, HEATR5B, HES3, HLA-G, HLX, HNRNPU, HSF1, HSPA1A, HYAL1, IFNG, IFT122, IFT80, IL1R1, IL23A, IL4, IL6ST, IMPACT, ISL1, ITGA5, JAK2, JCAD, JUNB, KCNH1, KCNS2, KDR, KIF14, KMT2A, LAMA4, LGALS1, LGALS3, LGR5, LIMS1, LRP4, LSM4, LTA, LUZP1, MAGEC2, MAP2K3, MAP2K6, MAP3K10, MAPKAPK5, MATN4, MCM8, MDGA1, MFHAS1, MNDA, MNT, MPV17L, MST1R, MT-ND5, MTHFD1L, MUC19, MVD, MYBPC1, MYLK3, MYOG, NAV3, NCF2, NCOR1, NDUFAF2, NEUROG1, NF2, NKX6-2, NLRC4, NPPA, NR1H2, NTF3, NTRK2, NUDT15, OGG1, ONECUT1, OPHN1, OR2H1, OR4A15, OR4C15, OR5T1, P2RX5, P2RY1, PAK1, PANX2, PAQR5, PARM1, PCDH19, PDE6A, PDGFRA, PGF, PHLDB2, PIGO, PIH1D1, PIK3CG, PIWIL2, PKD2, PLEK, POMT2, PPP1R14B, PPP1R1B, PPP1R9B, PPP3CB, PRAMEF12, PRDX2, PRKCD, PRKD2, PRKG1, PRR5, PSMB2, PSMC3, PSMD12, PSMD9, PTH1R, PTPN1, PTPN6, PTPN9, PTPRJ, PTPRM, PTPRN2, PYCARD, RAB11FIP4, RAB17, RAB9A, RAC1, RAD51, RAP1A, RARRES2, RDX, RGPD1, RIC1, RNF114, RNF4, ROCK2, RPL11, RPL21, S100A8, SCN4B, SDC2, SDCBP, SEC61G, SEMA5A, SENP1, SESN1, SF3A2, SH3KBP1, SHH, SHISA7, SHMT2, SHOX2, SIGLEC9, SKP1, SLC25A14, SNX3, SOX15, SOX3, SPATA31C1, SPINK6, SRF, SRSF9, SSH1, ST6GAL2, ST6GALNAC6, ST8SIA1, SULT1E1, SYCE3, SYK, TAOK2, TERF1, TESPA1, TFAP4, TH, TIE1, TMPRSS3, TNF, TNFAIP3, TNR, TPCN1, TRAF7, TRAPPC4, TRHDE, TRIB2, TRIM24, TRIM46, TRIM58, TRPC4, TSPYL2, TSSK1B, UGT1A1, ULK3, UNC13C, USP49, VAMP8, VIP, VPS28, VPS41, XCL1, YARS2, ZBTB16, ZBTB7A, ZFP36L2, ZNF175, ZNF608, ZNF655
Column: bt-30-1-98-supple2.xlsx-GO_BP-Unnamed_492

Genes (265): ACADVL, ACR, ADIPOQ, AHSP, APBA1, APC, APIP, APOB, ARNT, ARRB1, ATAD5, ATF1, ATP5F1B, ATP5F1E, ATP6V0B, ATP6V1G2, AURKA, B4GALT5, BAX, BCL2L1, BECN1, BOK, BPY2B, C3, CACNB4, CALM3, CAMKK1, CAPZA2, CARD18, CARTPT, CATSPER4, CCK, CD200, CD36, CDC42, CDK10, CENPK, CEP126, CHD5, CIDEB, CLEC6A, CLN6, CNOT10, CX3CL1, CXCL12, DCP1A, DEFB109B, DGAT2, DLG5, EIF3A, ELMO1, ENTPD1, EPGN, FBXL15, FGF18, FGF21, FGF23, FOXL2, FZR1, GATA6, GBX1, GCNT2, GDE1, GDNF, GH2, GID4, GMFG, GNA15, GNAI3, GNRH1, GOLGA2, GPM6A, GPR18, H2BC18, H4C12, HAP1, HEATR3, HELT, HIPK2, HMGB1, HMGCS1, HOMEZ, HSPA1A, HSPA1B, IFT20, IL2, IL21, IL5, IL7, IMMP2L, INPP4B, ISL2, ITGB1BP1, ITIH6, JAGN1, JARID2, JUN, JUND, KIF4A, KIF5B, KLHL1, KLHL3, KPNA6, LBP, LGALS9, LIPA, LIPC, LRAT, LTF, LTK, LYN, LZTS2, MAP2K5, MAP3K11, MAPK3, MAPK7, MBIP, MEIG1, MICAL1, MLH1, MLLT6, MPO, MPPE1, MT-ND6, MTCP1, MTOR, MVK, MYBPC2, MYOCD, NAAA, NAV1, NCF4, NECAB2, NELFB, NF1, NGFR, NKX3-2, NLN, NNT, NOCT, NPPA, NR2F2, NR4A3, NR5A1, NSUN2, NTF4, NUP155, OC90, OGG1, OPRK1, OPRPN, OR10W1, OR1L3, OR8K1, OTX1, P2RX7, P2RY12, P2RY6, PAK2, PAX8, PDE6C, PECAM1, PES1, PGK1, PHLDB2, PINK1, PKD1, PKD2L1, PLEKHA8, POMT2, PPARG, PPP1R9B, PPP2R1A, PPT1, PRAMEF8, PRELID1, PRKAA1, PRKAR2B, PRKCD, PRKCH, PRKD2, PRKDC, PSMB3, PSMC4, PSMD10, PSMD13, PTN, PTPN11, PTPRS, RAB11A, RAB44, RAD52, RAF1, RBM27, RETN, RIC1, RIPK1, RNF115, RNF138, RNF26, RNF6, RPA4, RPL22, RPL26, SAA1, SCN5A, SDCBP, SERPINA2, SERPINF2, SERTAD3, SFTPD, SHANK1, SHFL, SHISA9, SIAH1, SIGIRR, SLC26A5, SLC26A6, SLC30A5, SLC37A4, SLC39A10, SLIT1, SOCS3, SOCS7, SPATA22, SPEF1, SPN, SPTBN4, SQSTM1, ST14, STXBP5L, SULT1A3, SYMPK, SYN1, TBK1, TCAP, TEK, TERF2, TEX15, THRA, TLR8, TLX3, TMIGD3, TNFAIP3, TNFRSF1A, TOMM40L, TP53, TPM1, TRIM58, TRPV1, TRPV6, TSC1, TSPAN13, TTBK1, UBE2W, UBQLN2, UNC119B, VAPB, VDR, VPS37B, VPS4A, YTHDC1, YTHDF3, ZBTB17, ZCCHC9
Column: bt-30-1-98-supple2.xlsx-GO_BP-Unnamed_493

Genes (265): ACTN4, ADAM9, ADGRE3, ADGRF1, ADIPOQ, AJAP1, ALDH1A2, ALKBH5, AMBRA1, AMHR2, AMPD3, ARHGAP23, ARHGAP4, ARHGEF16, ASIC1, ASPM, ATP2B1, ATP6V1E2, ATRAID, AUP1, AURKB, AVPR1A, BCL11B, BIN2, BMP5, BPY2C, BRCC3, BRSK2, BTC, CACNA1C, CACNG1, CAPZB, CARD18, CCNF, CD274, CD28, CEACAM1, CENPI, CFAP44, CHRNA9, COL18A1, CRYL1, DHX58, DISC1, DMGDH, DNMT3L, DPCD, ECSCR, ENTPD2, ENY2, EPB41L5, EQTN, ERLEC1, ESS2, FBXO31, FBXO5, FNIP2, FOXP1, FRMD7, FSHR, FUS, FXYD1, GAA, GAB2, GALNT3, GALNT9, GBF1, GBX2, GCM2, GDF15, GJC2, GNAI1, GNAL, GNL3, GOLGA3, GPAT3, GRHL3, H4C11, HDAC1, HIP1R, HMGB2, HMOX1, HOXA7, HRAS, HSPA1B, HSPA5, HYAL2, IGBP1, IL11, IL26, IL2RA, IL6, IQGAP1, ISL2, ITGB1BP1, ITPK1, JUNB, KARS1, KCNAB1, KCNG2, KCNH2, KCNS3, KIF17, KIT, KLHL9, KRIT1, LATS2, LEPROTL1, LHX1, LMOD2, LPIN3, LPL, LRRTM2, LYN, MADD, MAP2K5, MAP2K6, MESP1, MGARP, MIEF1, MMD, MMP12, MMP8, MNAT1, MPO, MRPL13, MTFR1, MTO1, MTR, MVD, MYBPC3, MYORG, NAP1L1, NARS1, NDUFA1, NF2, NKX3-1, NOL8, NPNT, NPPB, NR4A1, NTRK1, NUP62, OFD1, OGT, OPA1, OPRL1, OR1L1, OR4A5, OR5M9, OTX2, OVOL2, P2RY1, PAK3, PARP10, PCM1, PDCD1, PDCL3, PDGFRB, PEBP1, PIK3C2A, PIK3R4, PINLYP, PKD2, PLCB2, PLEKHG2, PLEKHG4, PLK1, PPP1R12C, PPP4C, PRAMEF17, PRELID1, PRF1, PRKCG, PRKRA, PSMB4, PSMC5, PSMD13, PTAFR, PTGS2, PTN, PTPRA, PTPRG, PURA, PYGO2, PZP, RAB11B, RAB19, RAB3A, RAB7B, RANBP2, RAP1A, RELA, RGPD5, RHOH, RIMKLB, RIT2, RNF144B, RNF19A, RNF34, ROBO2, RPL23A, RPS3, SCN7A, SDC4, SEBOX, SELL, SEMA3F, SEMA7A, SERTAD1, SET, SFN, SGPL1, SH3PXD2A, SIGLEC16, SKP1, SLC2A4, SLC35A2, SLC4A3, SLCO4A1, SLIT3, SMPD3, SOCS2, SOX9, SPG11, SPIRE2, SRI, STAT1, STAT3, STK24, SUPV3L1, SYN2, SYT17, SYTL4, TAOK2, TAOK3, TARM1, TEX12, TFAP4, TGFA, TGFB1, THRB, TMEM102, TNFRSF1B, TP53, TRAF6, TRH, TRPV6, TSC2, TSSK6, UBE2B, UBE2I, UBE2J1, UBL5, UBQLN1, UBR5, ULK2, USP28, VIM, VPS25, VPS4B, VSNL1, WIPF3, XRCC6, ZNF318
Column: bt-30-1-98-supple2.xlsx-GO_BP-Unnamed_494

Genes (261): ABL1, ACTA1, ACTL6A, ADAM15, ADAM17, AGFG1, AJAP1, AKAP17A, ALS2, AP5S1, ARF1, ARF6, ARHGAP21, ARHGAP22, ASAH2B, ASPM, ATAD2, ATF4, ATP5IF1, ATP6V1G1, AUTS2, B3GNT9, BAG4, BCAS3, BLOC1S1, BMERB1, BMF, BMP6, BMPR2, BRIP1, CACNG5, CALM3, CAT, CAV2, CAVIN1, CCDC40, CCDC87, CCNA2, CD40, CEP89, CFAP69, CHD8, CHMP2A, CHRNA9, CNEP1R1, CNOT11, CRELD1, CRLF2, CRLF3, CUL3, CX3CL1, CXCL1, CXCL12, DDX28, DEFB132, DHRS3, DTL, ELL3, ENC1, FBH1, FERRY3, FNIP1, FOXA1, FXYD3, FZD6, GABPA, GATM, GCG, GFAP, GHR, GLB1, GNAI2, GNAO1, GOT2, GPAM, GPLD1, H4C3, HAUS3, HDAC2, HELT, HEY2, HIP1R, HMGB3, HMOX2, HOXD3, HSPA2, HSPB1, IFT20, IGFBP3, IL12A, IL17C, IL36B, IL36RN, IL4, IL6R, ITSN1, IVL, JUND, KCNH6, KCNJ1, KEL, KLHL7, LDLR, LHX3, LIF, LLGL1, LRP1, LUZP1, LYN, MAOB, MAP2K7, MAPK7, MDFIC, MLXIPL, MOS, MOV10, MPPE1, MPZ, MRPL23, MSH2, MT-CO3, MTMR3, MUC16, MUL1, MYB, MYC, MYD88, NAF1, NAP1L2, NDUFA2, NFE2L2, NIBAN2, NKX6-1, NOP53, NPPC, NR2F2, NRP1, NRXN1, NSMCE3, NTRK2, NTRK3, NUP93, OPRK1, OPRM1, OR1J2, OR2AE1, OR4A16, OR5M10, OSGIN2, OXCT1, P2RY2, P3H1, PACS1, PAFAH1B1, PAPSS2, PAWR, PCDHGC5, PCSK9, PDCD2, PDCD4, PICK1, PIGT, PIK3CA, PIK3R5, PKP2, PLCB3, PLCD4, PLEKHA1, PLXNB3, POT1, PPARG, PRKAA1, PRKACA, PROK1, PSMB5, PSMC6, PSMD11, PSMD6, PSME1, PTGER4, PTHLH, PTK2, PTPN1, PTPRD, PTPRO, RAB3B, RAB8B, RABGAP1, RAD23A, RAE1, RAP2A, RARRES2, RCHY1, REN, RGS9, RNF6, ROCK1, RPAIN, RPS6, RTRAF, SCN8A, SELENOK, SELENOS, SEMA3E, SEMA4A, SETMAR, SIX1, SLC13A2, SLC13A4, SLCO3A1, SLIT2, SNX9, SOHLH2, SOSTDC1, SOX15, SPDYA, SPINT4, SRF, SS18L2, STAT6, STC1, STOML2, SYAP1, SYNJ1, SYP, TAT, TBX18, TGFB1, TMEM119, TMEM38A, TMEM86B, TMUB2, TNK1, TNNC2, TOMM5, TOMM7, TP53BP1, TP53BP2, TRPV2, TRPV4, TSC1, TSPO, TSPOAP1, TSPY2, TSPYL2, TYRO3, UBE2D3, UBQLN2, UCHL5, UFC1, USP29, USP47, VDAC1, VPS11, VPS33A, WNT2, WNT5A, ZBED3, ZBTB2, ZBTB38, ZDHHC5
Column: bt-30-1-98-supple2.xlsx-GO_BP-Unnamed_495

Genes (260): ACACA, ACTR3C, ADGRB3, ADTRP, AICDA, AIM2, AIP, AJUBA, AK3, AKT1S1, ALS2CL, AMBP, AMIGO3, ANKFY1, ANKRD17, APAF1, APC, APLP1, ARF1, ARFIP2, ASH1L, ATG5, ATP6V0A1, ATP6V1D, BAG3, BARX1, BCAR1, BCL10, BCL11B, BCL2, BICRA, BIRC5, BMP6, C5AR2, CACNA2D2, CACNG4, CAD, CALCA, CALML5, CALR, CAMK2D, CBLL1, CBR4, CCKBR, CD177, CD40LG, CDC42, CDK5RAP1, CEACAM6, CFAP100, CNOT6L, CRACR2A, CRIPT, CUL5, DCHS1, DERL1, DOCK4, DTL, EIF2AK2, FGF20, FUS, FZD2, FZD7, GABPB1, GABRA5, GCGR, GCLC, GDF1, GFI1, GHRHR, GHSR, GNAO1, GNAQ, GOLGA7B, GPC3, GPR3, GPR55, GSN, GULP1, H4C8, HDAC4, HELB, HMGCR, HRG, IFNL1, IL12B, IL18RAP, IL37, IL4R, IL6ST, JAG2, JMJD8, KAT2A, KATNAL1, KCNJ2, KIF5B, LEP, LHX2, LMO1, LRP6, LRRC4B, MACF1, MAP3K21, MAPK13, MAPK8IP1, MAPK8IP2, MAPK9, MAS1, METTL14, METTL3, MINK1, MNS1, MRE11, MSH4, MST1R, MT-ND1, MTMR6, MYC, MYF5, MYO1C, NAPA, NBL1, NCBP1, NCKAP1L, NCMAP, NDUFA3, NECAB2, NIN, NKX3-1, NLRX1, NNAT, NPR1, NR3C1, NR4A2, NTRK3, OPRL1, OR4A15, OR4F16, OR5M1, OXT, OXTR, P2RY4, PAGR1, PAPSS1, PARD6G, PAX5, PAX8, PCDHGC4, PDCD4, PDE6B, PDK1, PHF12, PIK3CB, PILRB, PLA2G1B, PLA2G2D, PLA2G4F, PLCG1, PMAIP1, PPME1, PREX2, PRKAA1, PRKAA2, PRKACB, PRKD1, PSMB6, PSMD1, PSMD12, PSME2, PTK6, PTPN11, PTPN2, PTPN23, PTPRM, PTPRS, PWWP3A, PXN, RAB27A, RAB29, RAB5A, RAD23B, RAE1, RAP1A, RB1, RBL1, RBP4, RICTOR, ROBO2, ROBO3, RORA, RPL24, RPS6KA2, SAPCD2, SCN9A, SDC1, SELENOP, SEMA4A, SEMA5A, SEPSECS, SFPQ, SGMS1, SH3GL1, SHANK3, SHISA7, SIX3, SLAIN2, SLC25A1, SLC26A6, SLC27A1, SLC4A1, SLC8A2, SLCO1B3, SMOC2, SOCS2, SOCS5, SP3, SPATA31C2, STARD13, STK3, STMN1, SUPT6H, SYT1, SYTL2, TAB3, TAL1, TBX21, TDG, TFDP1, TGFB2, THY1, TMBIM1, TMEM108, TNFRSF1A, TNFSF11, TP73, TRAF6, TRIM67, TRPM4, TSC2, UBA52, UBE2L3, UBQLN1, UCN, UPF1, URI1, USP49, USP8, VAC14, VDAC2, VPS11, VPS25, VPS37C, WDR33, WNT3, WWTR1, XBP1, ZBTB7A, ZFP36L1, ZRSR2, ZSCAN2
Column: bt-30-1-98-supple2.xlsx-GO_BP-Unnamed_496

Genes (259): ACE2, ACTN2, ADA2, ADIPOR1, ADM2, AHI1, AIM2, AIMP1, ANAPC11, ANAPC15, ANG, ANKFY1, AOAH, APOA1, APP, AQP11, ARG1, ARHGAP35, ARHGAP9, ASNS, ATF3, ATP6V0B, ATP6V0D1, ATP7A, ATP8A2, AVP, BAG6, BAK1, BBC3, BCL2, BLM, BMPR1B, BNC1, BRINP3, C5AR1, CACNA1A, CAMK1, CAMK2D, CAMSAP3, CARTPT, CCDC120, CCN1, CD19, CD36, CD40, CD74, CDC26, CDC73, CDK20, CEP19, CFLAR, CLIC4, COXFA4, CPAP, CTDSP1, CTDSPL2, CXCR5, DCAF13, DDX39B, DENND1A, DET1, DOCK5, EBF3, EIF2AK3, ELFN1, FGF20, FOXL2, FUOM, FYN, FZD5, FZD9, GABRB2, GBA1, GCK, GDF2, GEMIN5, GFRA1, GGH, GHSR, GIP, GNA14, GNAQ, GNAS, GNL3L, GNPAT, GSDMD, GSTP1, GZMA, H4C2, HIGD1A, HMGA1, HNF4A, HNRNPLL, HORMAD1, HP, HRG, HSP90AA1, HSPA1A, IL11, IL12RB2, IL17B, IL36A, IL36G, IL6, IST1, JAK2, KCNAB2, KCNJ11, KCNJ3, KCNJ8, KLHL20, KPNA7, LAMA1, LAMTOR3, LATS1, LFNG, LHX1, LMO2, LMX1A, LRP5, LRRC7, LSM14A, LTF, MAGED1, MAP2K1, MB, MBD2, MSN, MST1R, MSX1, MT-ND2, MYF6, MYO5A, MYOM1, NBN, NCK1, NCK2, NCKAP1L, NDC1, NETO2, NMT1, NOP53, NOX4, NPNT, NPY1R, NRXN3, NSD1, NSMCE3, NUP188, NUP58, OPRM1, OR10W1, OR9G1, OXTR, P2RY6, PAQR8, PARD6B, PARP10, PBK, PCDHGB7, PCP4, PDE3B, PDK2, PDPK1, PEBP1, PFN4, PHLDA2, PIK3CG, PLCG2, PLEK2, PLN, PPP1R14D, PPP5C, PRKAA2, PRKACG, PRKCQ, PRR7, PSEN1, PSMB7, PSMD13, PSMD2, PSMD9, PTPN12, PTPRO, RAC1, RAC3, RAF1, RASA1, RBM10, RBM17, RELA, RGN, RGS1, RHOA, RHOU, RICTOR, RIPK1, RNF31, ROCK1, RORB, RPL26, RPS7, SCN10A, SDC4, SEMA4A, SEMA6A, SERP1, SFRP1, SH3GL2, SHC2, SIN3A, SKIL, SLC2A4, SLC35B4, SLC39A4, SLC4A2, SLC8A1, SLC9A1, SMO, SMPD4, SMPDL3B, SNAI2, SNX9, SOX8, SPOCK3, SRCIN1, STK4, STPG1, STX12, SUPT6H, SYK, SYNJ2, SYT4, TBX21, TDO2, TFDP2, TGFB3, TIMP3, TMSB4Y, TNFRSF1B, TRAT1, TRIB3, TRIM72, TRPV4, TTBK1, TUB, TXNDC8, UBB, UBE2N, UCHL1, USP37, VDAC3, VEGFA, WASF1, WDR33, WEE2, WNT5A, YTHDF2, ZBTB4
Column: bt-30-1-98-supple2.xlsx-GO_BP-Unnamed_497

Genes (257): ABHD5, ACLY, ADAM17, ADIPOR2, AFAP1L2, ALOX15B, ANAPC5, ANG, APCS, APOH, ARFIP1, ARHGAP11B, ARL3, ATF4, ATF7IP, ATP5F1C, ATP6AP1, BAD, BBS4, BCCIP, BCHE, BCL2, BCL3, BEND3, BEST1, BMP2, BMPR2, C5, C5AR2, CACNA1C, CAPN2, CCDC88B, CCL2, CD47, CD59, CD79A, CDK1, CDKL3, CENPN, CEP192, CHD7, CLDN17, CLEC4A, CPNE1, DEGS1, DLG5, DMAC2, DOCK5, DSTYK, EFCAB7, EPPK1, FABP9, FAM110C, FANCL, FBF1, FBXL15, FGF21, FNBP1L, FOXA2, G6PC2, GABRB3, GAMT, GBA3, GCKR, GCLC, GCLM, GDF15, GFRA2, GIP, GNAT1, GNB1, GPHRA, GPRASP3, GPRC5B, GREM1, GTPBP4, H1-0, H2BC18, H4C5, HES1, HGF, HMGCL, HNF4G, HSP90AB1, HSPA1B, HTR1B, IARS2, ID2, IL12A, IL13, IL6R, JCAD, JUN, KANK2, KCNJ4, KCNQ4, KIF2B, KIF5B, KL, KYNU, LATS1, LCN1, LDLRAP1, LGALS1, LIMS1, LIN7A, LMO7, LPIN2, LTF, LY9, LZTFL1, MAP4K4, MAPK3, MCM10, MCM7, MFSD2A, MMP25, MSH6, MSTN, MT-ND3, MT3, MTM1, MTMR3, MYCBPAP, MYH6, NAP1L1, NCKAP5L, NDUFA5, NEDD9, NETO1, NODAL, NOS2, NRCAM, NRXN1, NUCLEOLIN, OMG, OR5AK2, ORMDL2, OTC, OVOL2, P2RX7, P4HB, PAFAH1B1, PARG, PCDHGB6, PCSK9, PDE5A, PDK3, PF4, PHLDB2, PKD1, PKIA, PLCB2, PLEKHA3, PODXL, PRAMEF11, PRDX1, PRKAG2, PRKCZ, PRKX, PROC, PSAP, PSMB8, PSMD3, PSME1, PSMF1, PTF1A, PTPN11, PTPN23, PTPRK, PTPRS, PXK, QSOX1, RAB38, RAC2, RAG1, RALGAPA1, RAPH1, RB1CC1, RELB, REST, RHOA, RIOK3, RLN2, RNASEH2B, RNF20, ROCK2, RORC, RPL27, RPS27A, RYK, S100A14, SCARB1, SCARF1, SCRIB, SELP, SEMA6D, SERP1, SERPINE1, SERPINE2, SF3B5, SFRP1, SFTPD, SGPP1, SH3GL3, SIGIRR, SLC25A45, SLC39A4, SLC5A5, SLC8A3, SMR3A, SNCA, SNX5, SOD1, SPHK1, SPINK1, STRBP, SUDS3, SVIL, SYNJ1, SYT5, TBC1D10B, TBX21, TBXT, TGFB1, TGFBR1, TIMM29, TLR4, TMEM14C, TNFRSF1B, TNFSF4, TNNC1, TPCN1, TRIAP1, TRIB3, TRIP12, TSLIG2, TSPOAP1, TULP1, UBC, UCN, USP17L2, USP45, UVRAG, VEGFB, VSIR, VSTM5, VSX1, WASHC2C, WNT6, YTHDF3, ZC3H12A, ZC3HC1, ZCCHC3, ZGPAT, ZNF385A, ZNF473
Column: bt-30-1-98-supple2.xlsx-GO_BP-Unnamed_498

Genes (262): ABRACL, ACLY, ACTB, ACTR6, ACVR2B, ADAM17, ADGRA2, ALX3, ANAPC7, ANKZF1, ANXA2, APP, ARG1, ARHGDIA, ATOH1, ATP5IF1, ATP5PB, ATP6V1G2, ATP7A, ATXN2, BAK1, BCL2L1, BIRC5, BLNK, BMP6, BMX, BRSK2, BTG1, BTK, CAB39, CABP1, CACNA1D, CALM1, CAMK2A, CAPN3, CAPRIN1, CARD18, CASTOR1, CAT, CCAR2, CCL3, CCN3, CCNB1, CCR2, CD180, CEACAM6, CEND1, CFAP74, CFP, CHD7, CHD8, CLEC7A, CLTCL1, CNDP2, CNNM4, COX7A2L, CRTC3, DCAF1, DRGX, E2F8, EPM2AIP1, FAT4, FCHSD2, FGD3, FGF22, FMN2, FOXP3, FSCN1, GAP43, GCH1, GCLM, GDI1, GFRA3, GJA3, GNAT2, GNRH1, GOLGA6B, GORAB, GTSE1, GZMA, H1-2, H3C1, H4C13, H4C15, HDAC9, HMGCR, HNRNPK, HPRT1, HRH4, HSPB1, HTR2A, HUS1, ID4, IFT172, IL12B, IL15, IL6ST, INTS7, IRX3, ITM2C, JUP, KCNH5, KCNIP2, KCNJ5, KCTD13, KDR, KIT, LAX1, LEPR, LEPROT, LGR4, LMO1, LMX1A, LPAR3, LRP1, LRRFIP2, LTBP2, LYN, LYRM7, MACROH2A1, MAJIN, MAP3K7, MAPK8, MDK, MECR, MFN2, MSTN, MT-ND4, MTMR2, MTNR1A, MTOR, MYD88, MYH7, NCK1, NDRG4, NDST2, NDUFA6, NDUFC2, NIPSNAP2, NOD2, NOS3, NOX4, NPAP1, NPSR1, NR1D1, NR4A3, NRG1, NRP1, NTN1, NTRK3, NUDT14, OGG1, ONECUT1, OPA1, OR2AE1, OR5B2, OR6N2, OXT, P2RY4, PAFAH1B2, PAK1, PARG, PCDH17, PCDHGB5, PDE1B, PDK4, PDXK, PEA15, PHOX2B, PIAS1, PICK1, PIGR, PIWIL2, PKD2, PKDCC, PKIB, PLCB3, PPM1F, PPP1R9B, PRAMEF6, PRKDC, PROC, PROS1, PSEN1, PSMB9, PSMD4, PSME2, PSRC1, PTAFR, PTPN1, PTPN6, PTPRG, PTPRZ1, PTS, PXN, RAB20, RAB3GAP2, RAET1G, RAG1, RAMAC, RAP1A, RBMS3, RLIM, RNASE3, RNF128, RNH1, RPE65, RPH3AL, RPL30, RTN4R, SERAC1, SERP1, SFRP2, SINHCAF, SIPA1L1, SLC22A24, SLC35B3, SLC9A1, SMOC2, SNX9, SORT1, SOS1, SPATA31A1, SPDEF, SPIDR, SPINK2, SQSTM1, SYNGAP1, TAGLN3, TBXT, TGFB2, TGFBR2, TMEM203, TMEM67, TNF, TNFRSF21, TNFSF11, TNNI1, TRABD2B, TRAK2, TRIM11, TRIM27, TRPV1, TSLIG3B, TTPA, TULP2, UBA52, UBE2B, UCN2, UFM1, USP42, VASP, VDAC1, VEGFC, VPS35, WDR19, WNT4, WNT7B, WRAP53, WWTR1, XKR8, ZNF385A
Column: bt-30-1-98-supple2.xlsx-GO_BP-Unnamed_499

Genes (265): ABCD3, ABL1, ACVR2A, ADGRA2, AGK, AIRE, AJUBA, AMDHD2, AMPH, ANGPT1, ANXA2, APBB1, APOA1, APPL2, ARG1, ARG2, ARL2BP, ATP5F1B, BAMBI, BAP1, BCL6, BMP10, BRD7, BUB1, CACNA1E, CAPN1, CAV1, CCDC136, CCDC88A, CCL21, CCL4, CCNB1, CD28, CD36, CD40, CDC42, CDK13, CHIA, CHMP2A, CHMP5, CHST1, CLIC5, CLOCK, CNIH2, COPS3, COX19, CXCL17, CYFIP2, DDR2, DHX33, DLL1, DST, DUS2, DYNLT1, ENPP2, ERBIN, EXOSC3, FBXO31, FBXO7, FHDC1, FXYD7, FZD9, GAB1, GADD45B, GAPDH, GCG, GCLC, GCNT2, GDF9, GDNF, GHRL, GK5, GNAZ, GNRHR, GPSM1, GRHL3, GSTK1, GSTO1, H2AB3, H3C4, H4C14, HDAC3, HDAC9, HECTD3, HGF, HMGCS1, HMGN3, HNRNPA1, HNRNPM, HSP90AB1, HTR2B, HYAL1, HYPK, IL13, IL18, IL7R, INSIG2, IRX1, KAT2A, KCNJ6, KDM6A, KIF4A, KIF5B, KNSTRN, LCMT1, LGALS3, LGALS9, LGMN, LRP2, LYN, M6PR, MAP4K3, MAPK9, MARCO, MARK4, MDM2, MGARP, MIER1, MORC3, MT-ND5, MTMR9, MYBL1, MYL2, MYOT, MYOZ1, NCAPH2, NCK1, NCOA1, NDUFA7, NDUFS4, NECTIN1, NEK5, NELL1, NEU1, NLGN3, NOG, NOP10, NPTN, NSFL1C, NUCB1, NUP133, OPA1, OPRM1, OR4F16, OR5B12, OR6K2, OVOL2, OXTR, P2RX6, P2RY6, PAFAH1B3, PAK2, PCDHGB3, PDGFB, PDGFRA, PFKL, PHOX2A, PIAS4, PIK3R4, PIP, PKM, PLCG1, PLCZ1, POM121, PPP1R10, PPP1R15B, PPP2CB, PPP2R1A, PRAMEF4, PRAMEF7, PRDX1, PRKACA, PRLHR, PROK2, PROM1, PROX1, PSMB10, PSMD5, PSRC1, PTCD2, PTEN, PTGER3, PTPN2, PTPN22, PTPRS, RAB17, RAD18, RAG2, RAP1B, RAP2C, RARA, RBSN, RENBP, REP15, RFX3, RHOBTB1, RHOC, RHOT2, RNASE6, RND2, RNF40, ROCK2, RPL27A, RPS3, RPS6KA6, RPS6KB1, RTN4R, RUBCN, S100A8, SFRP1, SHC1, SHH, SLAMF1, SLC11A1, SLC35E2B, SLC39A5, SLC40A1, SLC60A2, SLC6A4, SLC8A2, SMAD4, SMC3, SNCA, SOX17, SOX2, SPINT1, SPOUT1, STXBP5L, SYBU, TACSTD2, TAGLN, TAL1, TAP1, TBC1D26, TENM4, TGFBR1, THBS1, THUMPD3, TICAM2, TIMELESS, TMEM88, TNFAIP3, TNFRSF12A, TNFRSF4, TNNI2, TP53INP2, TRIM39, TRPM4, TRPV4, TSPY2, TULP3, TXNDC2, UBB, UNC93B1, VDAC3, VEGFA, VGF, WNT3A, WNT8B, XK, XRCC6, YTHDF2, ZC3H12A, ZNF703, ZSWIM4
Column: bt-30-1-98-supple2.xlsx-GO_BP-Unnamed_500

Genes (258): ABL2, ACSL5, ADGRF1, ADIPOQ, AICDA, AIFM1, AJUBA, AKAP6, ALDH1A2, ALKAL1, AMELX, APCS, AREG, ARF6, ARHGDIB, ATAD1, ATP5F1B, ATP5MC1, ATXN1L, AVPR1A, AZIN1, BAX, BBS7, BCAS3, BMP10, BMP4, BMP7, C15orf62, C2CD5, CA1, CAPN3, CASP1, CASP3, CCL5, CD36, CD40LG, CD47, CD74, CD79B, CDC73, CDK12, CENPQ, CHMP2B, CHRNA6, CNOT12, CNOT3, DEFB104B, DEFB126, DMAC1, DPY19L2, DRG1, DSTYK, DUOX2, DYNAP, DYNLT3, EDA2R, ELP4, EMC10, EXOC1, FAS, FEZ2, FOXB1, FPR1, FXYD1, FXYD6, GABPA, GAS6, GCK, GDF2, GJB2, GLG1, GNB1, GOT1, GPER1, GPR17, H3C3, HEXA, HMGCS2, HNRNPD, HPX, HSD17B10, HSD17B12, HSPD1, ICAM1, ICOS, IL10, IL15, IL21, IL23A, ILK, IRAK4, KALRN, KCNIP4, KCNJ8, KCNMB4, KCNRG, KDM8, KLF4, KLF5, KLK7, KRAS, KRT6A, LIMK1, LMX1B, LRP4, MAG, MAP2K4, MAP7, MAPK3, MAPK9, MASTL, MEF2C, METTL3, MSH2, MT-ND6, MYL3, MYOC, NBR1, NCBP1, NCOA5, NDEL1, NDUFA8, NDUFS4, NEFL, NEXN, NFKB1, NOCT, NOG, NOL11, NRG1, NSMF, NUMA1, NUMB, OPRK1, OR2T7, OR5AN1, OSBP, P2RX1, P2RX4, PAK3, PAK6, PARS2, PAX2, PCDHGB2, PFN2, PIGY, PKD1, PKNOX1, PLCG2, PPHLN1, PPP3CA, PRAMEF25, PRELID1, PRIM1, PRKAG1, PRKCB, PRKCD, PRSS8, PSMA1, PSMC1, PSMD7, PTGER4, PTPN2, PTPRB, PTPRC, PURA, PYCR1, RAB13, RAB1A, RAB20, RAD23A, RAPSN, RARB, RASIP1, RAX, RBM4B, RBMS3, RECQL5, REL, REST, RIPK1, RNASET2, RNF167, RNF5, ROBO1, RPL13A, RPL28, RPS6KA3, RUNX1, RXRA, S100A9, SAA1, SDCBP, SERINC5, SFRP2, SH2D1A, SHH, SHISA6, SHISA7, SIAH1, SLC12A1, SLC24A1, SLC2A3, SLC35H1, SLC45A3, SLC8A1, SMAD3, SMPD1, SNX6, SOAT1, SOCS3, SOX9, SPAST, SPP1, SSH1, SSH2, STX8, STXBP4, SVIP, SYNPO2L, TAP2, TAX1BP3, TBX1, TERF1, THBS1, TIAM1, TMEM120A, TMPRSS3, TNNI3, TOR1AIP1, TOX3, TRIAP1, TRIM33, TRIM36, TRPV2, TSC2, TUBA1C, TULP3, TUT7, TVP23A, TYRO3, UBC, UBE2J1, UHRF1, VCP, VIL1, VIP, VNN1, VPS4B, WDR1, WNT10B, WNT3A, WRNIP1, XRCC6, XYLB, ZC3H12A, ZMAT3, ZNF541
Column: bt-30-1-98-supple2.xlsx-GO_BP-Unnamed_501

Paper: PMC8724844 (part 104 of 138)
